Paper: PMC12153128 (part 9 of 9)
Gene lists read by software from the paper's tables and supplementary files (Rummagene). Names were converted to human gene symbols, whatever the organism studied; row order is not kept.

Column: 10020_2025_1266_MOESM9_ESM.xlsx-cluster4-genes_no_LOC
Genes (121): NUSAP1, PLK1, CKS1B, CDCA2, NCAPD3, CENPN, CALM3, CKAP2L, NUF2, MND1, SMC2, PRC1, HMGN2, UBE2C, H1-3, NDC80, UBE2T, STMN1, KIF2C, HMMR, KIF20A, TUBA1C, CENPA, CDC20, KIF23, NCAPG, ARL6IP1, CENPE, SGO2, ESCO2, MKI67, HMGB2, NEK2, ECT2, SHCBP1, H1-4, H2BC1, DLGAP5, KNL1, TUBB4B, EZH2, KIF22, DEPDC1, H1-5, H1-2, NUCKS1, LMNB1, NCAPD2, CDCA3, KIF15, SPC24, H1-0, RAD21, CCNA2, KIF20B, TOP2A, TYMS, AURKB, H2AZ1, CENPF, ANP32E, CENPK, CCNB2, KIFC1, CIT, KNSTRN, KIF4A, DUT, FBXO5, DEK, CENPW, CDKN2C, H1-10, CDKN3, MIS18BP1, TMPO, PCLAF, CDCA8, RACGAP1, PTTG1, SMC4, UBL4A, ATAD2, BUB1, AURKA, HMGB1, BUB1B, TTK, H2AC20, H2AZ2, MAD2L1, UHRF1, UBE2S, PIMREG, MXD3, RHNO1, CMC2, DIAPH3, CKAP5, BUB3, SKA2, G2E3, PTMA, HMGB3, CCNB1, CKAP2, ASPM, KPNA2, TUBB, KIF11, ARHGAP11A, SAE1, CKS2, BIRC5, TPX2, CENPL, PTN, TUBA1B, PBK, ANLN, CALM2

Column: 10020_2025_1266_MOESM9_ESM.xlsx-cluster5-gene
Genes (24): RANBP1, MCM6, HELLS, RFC2, PCNA, GMNN, TUBB, LMNB1, NASP, DHFR, STMN1, DTL, H2AZ1, RPA3, DEK, RRM2, MCM4, TYMS, DNAJC9, SIVA1, CDT1, DNMT1, DUT, UHRF1

Column: 10020_2025_1266_MOESM9_ESM.xlsx-cluster5-genes_no_LOC
Genes (26): DUT, CDT1, MCM4, DTL, RPA3, DNAJC9, DHFR, SIVA1, UHRF1, HMGB1, TUBB, MCM6, HELLS, RFC2, DEK, DNMT1, H2AZ1, GMNN, TUBA1B, RRM2, LMNB1, STMN1, RANBP1, PCNA, NASP, TYMS

Column: 10020_2025_1266_MOESM9_ESM.xlsx-cluster6-gene
Genes (63): FBXO32, MYL6, ZFHX3, DHRS3, SH3BGR, PPP1R12A, DSTN, ID2, EDNRB, ISM1, SEMA3C, IGF1, NEXN, WFDC1, COL14A1, TPM2, MYOCD, TMEM47, FLNA, MAP1B, CNN1, ACTG2, PAWR, FLRT2, PRDM6, PRXL2A, TAGLN, ACTA2, LTBP1, CPED1, NRG2, PDLIM7, ID4, TGFBR3, ATP2A2, CRYAB, RASL12, DCN, MYLK, ADAMTS5, PLN, SPARCL1, SERPINE2, ANTXR2, SYNPO2, SBSPON, PDLIM3, SYNE1, RIMS1, IRAG1, TPM1, HHIP, LPP, NET1, KCNMB1, MYH11, RGS2, ITGA9, IGFBP5, DAAM1, CALD1, FGF18, DES

Column: 10020_2025_1266_MOESM9_ESM.xlsx-cluster6-genes_no_LOC
Genes (64): SERPINE2, NET1, PRDM6, FLNA, SPARCL1, PLN, MYLK, DSTN, RIMS1, IRAG1, DCN, DES, RASL12, IGF1, TAGLN, DST, ZFHX3, LTBP1, MYOCD, COL14A1, EDNRB, TGFBR3, DAAM1, SYNPO2, CPED1, PDLIM3, SBSPON, MYL6, PPP1R12A, ISM1, MAP1B, FGF18, NRG2, ID4, ACTA2, SYNE1, HHIP, NEXN, TPM1, PDLIM7, RGS2, PRXL2A, LPP, MYH11, CRYAB, WFDC1, DHRS3, IGFBP5, ANTXR2, ID2, ITGA9, CALD1, KCNMB1, ACTG2, PAWR, SH3BGR, SEMA3C, TPM2, CNN1, FLRT2, ATP2A2, FBXO32, ADAMTS5, TMEM47

Column: 10020_2025_1266_MOESM9_ESM.xlsx-cluster7-gene; 10020_2025_1266_MOESM9_ESM.xlsx-cluster7-genes_no_LOC
Genes (13): COL1A1, SERPINF1, CCDC80, COL1A2, MGP, ELN, MEST, DCN, COL6A1, PTN, PDGFRA, FBN1, CST3

Column: 10020_2025_1266_MOESM9_ESM.xlsx-cluster8-gene
Genes (55): CPE, ACTA2, SEMA5A, ISYNA1, ANTXR1, SEPTIN4, SUB1, ACTN1, REM1, TRIB2, COXFA4L2, PTEN, TIMP1, MEF2C, TPM2, LIMS1, PEAR1, KCNJ8, GUCY1A1, PKIG, FAM107B, COL4A1, SPARC, IL6R, RASL12, HEYL, MAP1B, FILIP1, RARRES2, DBNDD2, NOTCH3, IGFBP7, VIM, PMEPA1, LHFPL6, MEST, PEAK1, CST3, PARM1, PKDCC, WFDC1, SEPTIN7, PPP1R12A, MYH11, ITGA1, GUCY1B1, TAGLN, ID4, RAMP1, ABCC9, CALD1, MGP, NCKAP5, MFGE8, TPM1

Column: 10020_2025_1266_MOESM9_ESM.xlsx-cluster8-genes_no_LOC
Genes (56): ISYNA1, RAMP1, NOTCH3, FAM107B, MEF2C, SEPTIN4, IL6R, SEMA5A, NCKAP5, REM1, PARM1, ID4, PTEN, ACTN1, RARRES2, PPP1R12A, HEYL, PEAK1, PMEPA1, DBNDD2, KCNJ8, COL4A1, ABCC9, TIMP1, ITGA1, FILIP1, MYH11, CPE, MGP, PEAR1, SPARC, TPM2, MAP1B, VIM, RASL12, ACTA2, WFDC1, SEPTIN7, IGFBP7, TPM1, COXFA4L2, PKIG, TRIB2, CST3, MFGE8, PKDCC, GUCY1B1, LHFPL6, CALD1, MEST, LIMS1, SUB1, GUCY1A1, ANTXR1, TAGLN, COL4A2

Column: 10020_2025_1266_MOESM9_ESM.xlsx-cluster9-gene
Genes (15): ALAS2, FTL, HMBS, IFRD2, PRXL2A, EPB41, TENT5C, TMCC2, XPO7, AHSP, TRIM10, CDKN2D, BLVRB, GPX1, HBM

Column: 10020_2025_1266_MOESM9_ESM.xlsx-cluster9-genes_no_LOC
Genes (17): HBA1, BLVRB, ATP5IF1, XPO7, ALAS2, AHSP, PRXL2A, TENT5C, FTL, IFRD2, GPX1, CDKN2D, HBM, TMCC2, HMBS, EPB41, TRIM10

Column: 10020_2025_1266_MOESM9_ESM.xlsx-cluster10-gene
Genes (44): CCN2, PERP, KIF5B, CCN1, BMP3, CD9, EDN1, CLDN10, MME, TSPAN1, ANXA2, EZR, TSTD1, SAT1, WFDC2, SLC26A2, S100A11, ALDOA, FXYD3, NIBAN1, MIF, KRT7, AQP4, ANXA1, PRDX6, KRT8, CLDN4, ATF3, HERPUD1, KLF5, TFF3, EMB, MGST1, AGR2, SOX2, CALM2, GAPDH, VMO1, TST, KRT18, TACSTD2, EHF, LDHA, ALCAM

Column: 10020_2025_1266_MOESM9_ESM.xlsx-cluster10-genes_no_LOC
Genes (50): CALM2, CCN2, BMP3, EDN1, CD9, ALDOA, AQP4, TSPAN1, ALCAM, CCN1, ANXA1, VMO1, NIBAN1, SCGB2A2, ATF3, KRT7, TSTD1, SAT1, CLU, KRT18, TMT1A, GSTA4, PRDX6, MGST1, FXYD3, KRT19, TFF3, WFDC2, EZR, AGR2, LDHA, CLDN4, KLF5, PERP, KRT8, TACSTD2, HERPUD1, EHF, GAPDH, MME, KIF5B, EMB, SLC26A2, S100A11, TST, MIF, CXCL17, ANXA2, CLDN10, SOX2

Column: 10020_2025_1266_MOESM9_ESM.xlsx-cluster11-gene
Genes (197): SLC40A1, CTSA, NPC2, TLR2, MRC1, CPEB4, ZC3H12C, HMOX1, ULK2, SDCBP, PARVG, BTG2, PDE4B, LIPA, LY96, RGS10, GLUL, EHD4, DAB2, CD68, RAB32, IRAK2, ELMO1, CTSZ, FTL, STX11, CFP, LCP2, GM2A, METRNL, HEXA, EMILIN2, NIBAN1, LGALS3, NRP1, FCER1G, TIMD4, IL18, FCHSD2, C1QB, NFE2L2, SIGLEC1, RASGEF1B, LRRC25, CTSS, TNFAIP3, TGFBI, EFHD2, PSAP, PTPN6, BTK, ETV3, MAN2B1, APBB1IP, CSF1R, LAPTM5, CPEB2, IL1RN, NRROS, FERMT3, TNF, DUSP2, ZFAND5, ARHGAP18, MEFV, PRDM1, ARPC1B, HSPA5, RUNX1, DENND4A, NR4A2, TIPE2, HSPH1, EPB41L3, BIRC3, SELENOP, CFD, NLRP3, TNFRSF1B, MS4A7, BCL2A1, LYN, SLCO2B1, TPD52, CLEC3B, CTSC, PDGFC, SGK1, PTPRC, SIRPA, TYROBP, PPP1R15A, WAS, HSP90B1, RGS1, FLI1, NOCT, NCKAP1L, GPX3, ADGRE5, GRN, AIF1, IL6R, CXCL16, PSTPIP1, PLAC8, LAMP1, LAT2, TNFSF9, RAC2, C1QA, SAT1, PLAUR, REL, CSTB, TPP1, RGL1, BTG1, NPL, NFKBIZ, AKR1C3, TBC1D9B, CD83, ELF1, RHOG, NFKBIA, C1QC, PLVAP, P2RY13, HCLS1, BLVRB, SRGN, LGMN, B2M, RNASE6, PLD3, DOCK8, GPSM3, CD86, ME2, PLA2R1, INPP5D, CYBB, PLEK, PTPN18, SLC7A7, LCP1, IL1A, FTH1, SLC37A2, C5AR1, IGSF6, NFKBID, LYVE1, CTSB, HEBP1, GPX1, PTPRJ, TFEC, CCDC80, CDKN1A, CXCL8, C3, RARRES1, DOCK2, PIK3AP1, FYB1, CD53, PECAM1, EPS15, PPT1, RGS2, SPP1, NFKB1, F13A1, SPI1, NRP2, CREG1, BLNK, BIN2, TLNRD1, NCF4, CTSK, CYTH4, ABCA1, TCN2, SOAT1, TENT5A, FADS6, LST1, FCGRT, IL10RA, ITGB5, SPIC, HERPUD1, ANXA1, ACP5

Column: 10020_2025_1266_MOESM9_ESM.xlsx-cluster11-genes_no_LOC
Genes (212): TNFSF9, PARVG, HCLS1, LCP2, PLVAP, TPD52, ETV3, GPX1, B2M, ANXA1, HLA-DMB, GRN, SPIC, RASGEF1B, PSAP, BLNK, AKR1C3, NCKAP1L, CTSC, CCR1, PLAC8, EMILIN2, STX11, LRRC25, NPL, ULK2, IL1A, FCGRT, ME2, DUSP2, CDKN1A, PECAM1, NIBAN1, MPEG1, LAT2, CTSB, GLUL, FADS6, RARRES1, DAB2, RAB32, ZFAND5, RHOG, MEFV, SELENOP, HMOX1, DENND4A, CTSZ, C3, LGALS3, WAS, FYB1, CXCL8, NPC2, NCF4, CTSK, CCL3, HSPH1, EPS15, FERMT3, PTPRJ, TFEC, BTG1, SPP1, LGMN, CYTH4, CSF1R, NFKBID, TBC1D9B, C5AR1, HSP90B1, CYBA, IL6R, EPB41L3, CD53, TIMD4, TNFRSF1B, PDGFC, LAMP1, SLC40A1, HEXA, ABCA1, P2RY13, METRNL, PLA2R1, CD163, IL10RA, C4BPA, CFD, BCL2A1, IL18, SGK1, CD200R1, LST1, ADGRE5, RGS2, FCER1G, CSF2RA, SDCBP, BTG2, EFHD2, SPI1, CFP, REL, INPP5D, SLC37A2, TGFBI, RNASE6, CYBB, NFKBIA, AIF1, NFKBIZ, IGSF6, NR4A2, RGL1, CPEB2, LIPA, F13A1, BIN2, APBB1IP, BIRC3, GPSM3, PPP1R15A, CCL8, HEBP1, SLC7A7, C1QC, TPP1, CD86, PTPN6, PLD3, CXCL16, ITGB5, NRP2, CEACAM1, BTK, FTH1, LYVE1, CD68, TLNRD1, ELMO1, C1QB, IRAK2, NRROS, SLCO2B1, TENT5A, TNF, CCL4, CPEB4, PTPRC, TIPE2, CCDC80, SOAT1, PLEK, LY96, SIGLEC1, MRC1, CTSA, SIRPA, RAC2, NFKB1, BLVRB, NLRP3, ZC3H12C, PTPN18, PRDM1, RUNX1, MS4A7, NOCT, GM2A, DOCK8, TCN2, LAPTM5, CSTB, IL1RN, EHD4, CTSS, TNFAIP3, GPX3, NFE2L2, ARPC1B, TYROBP, ELF1, FTL, HERPUD1, NRP1, RGS10, LYN, DOCK2, LCP1, MAN2B1, PIK3AP1, ARHGAP18, PYCARD, PPT1, HSPA5, PSTPIP1, FCHSD2, PLAUR, TLR2, FLI1, ACP5, C1QA, PDE4B, SRGN, STAB1, CLEC3B, CREG1, RGS1, FOLR2, SAT1, CD83

Column: 10020_2025_1266_MOESM9_ESM.xlsx-cluster12-gene
Genes (179): NDEL1, LAPTM5, EIF1, ACAT1, LCP2, SH2D1A, BTF3, LCP1, LTB, SKAP1, TUBA4A, UBB, INPP5D, CD5, CYFIP2, ITPR2, LDHA, UBN1, ST8SIA4, B2M, SRSF5, CSRNP1, NFKB1, SATB1, PSMB9, CTSW, ARAP2, SPOCK2, IL12RB2, PTMA, EIF4A1, RGS1, ARPC1B, LIMD2, IL7R, CD69, TNFRSF1B, ARPC3, ACAP1, ZBTB16, ARHGDIB, PSMG4, IQCN, PTPRC, RASGEF1B, OAZ1, TAGLN2, EEF1G, TPT1, ZC3H10, APBB1IP, IFI16, SAMSN1, STK17A, ELF1, PNRC1, UCP2, STX11, CD3E, PRDX6, TNFAIP3, ANKRD12, SRGN, TAP1, PABPC1, APRT, PTPN18, TMSB4X, IL2RA, GMFG, TPM3, SLA, COTL1, CNBP, GPSM3, ICOS, GPR171, DENND4A, CD37, POLR2A, BTG1, UBE2B, NACA, SYTL3, RAC2, PLAC8, EZR, DNAJB6, SAT1, CD3D, CORO1A, ELL2, PFN1, FNBP1, PTPRCAP, ID2, LCK, STK17B, PDE3B, GPX1, NR4A2, IL2RB, SP140, TAGAP, CYTIP, NCR3, CALM1, PSMB10, CD53, IL2RG, FKBP5, CD3G, HCST, XCL1, DDX5, REL, CD28, ATP5MG, EEF1B2, DDX21, TRPM2, TNFRSF18, FABP5, JMY, CYTH1, MBNL1, CXCR4, STAT4, COQ10B, LRRFIP1, SIK1, CNOT6L, PARVG, SEPTIN6, NRDC, WAS, EDF1, LPAR6, ITK, ODC1, ICAM3, GIMAP1, ETS1, FYB1, TRAF3IP3, RGS2, FYN, TAF10, ARID5A, RORA, DOCK2, SERP1, PDE4B, KLF13, GPR183, DDX3X, EVI2B, NR4A3, CREM, EIF3K, RHOG, BIRC3, SSR4, MYC, MT-ND3, EPSTI1, TIPARP, PSMB8, ABRACL, BCL2A1, SEPTIN1, SIT1, RACK1, ARPC2, CD2, VAMP5, PSTPIP1, EIF3G, DUSP2

Column: 10020_2025_1266_MOESM9_ESM.xlsx-cluster12-genes_no_LOC
Genes (201): EVI2B, COTL1, SH2D1A, IFI16, GIMAP1, CD5, UBB, MYC, VAMP5, PSMB10, RPS15, LDHA, KLRK1, CD2, CD69, PTPRCAP, RAC2, APBB1IP, NACA, RPL13, FYB1, ACAP1, PSMB8, RPL30, UBE2B, LCK, TIPARP, PRDX6, CD3D, IL2RA, RGS1, RPL17, PTPRC, LCP1, TUBA4A, STX11, LPAR6, ODC1, CREM, CNBP, DOCK2, ANKRD12, EIF3K, POLR2A, SRGN, SSR4, CNOT6L, SLA, FKBP5, SATB1, EZR, GPR171, NRDC, CD53, IQCN, CD3E, CD28, PLAC8, GPSM3, TPM3, LIMD2, GZMH, MT-ND3, SPOCK2, RORA, DUSP2, TPT1, DNAJB6, ACAT1, UBN1, TNFRSF18, TAP1, CYFIP2, DDX21, PTMA, TMSB4X, EEF1G, SEPTIN6, ZC3H10, RASGEF1B, SAT1, RPS23, ARPC1B, ITPR2, HCST, IL12RB2, B2M, NR4A2, FNBP1, BIRC3, APRT, ABRACL, CALM1, EEF1B2, ST8SIA4, STK17B, STK17A, COX4I1, REL, OAZ1, ETS1, PSTPIP1, PNRC1, DDX3X, ELF1, ARID5A, KLF13, NR4A3, DDT, PTPN18, GPX1, ARAP2, PDE3B, RPL14, EPSTI1, CYTH1, JMY, MBNL1, SKIC8, UBD, COQ10B, XCL1, PPP1CC, IFITM1, TAF10, CD3G, NCR3, DDX5, PARVG, SRSF5, PABPC1, TNFAIP3, LTB, SIK1, SKAP1, ICOS, LAPTM5, SYTL3, CSRNP1, FABP5, PFN1, PSMB9, SAMSN1, IL2RB, SELENOK, TNFRSF1B, SP140, NFKB1, CYTIP, CTSW, ITK, IL7R, ELL2, RPL39, RHOG, SEPTIN1, CXCR4, EDF1, UCP2, SERP1, ID2, RGS2, RPLP1, CORO1A, BTG1, FYN, CD37, ICAM3, LCP2, ARPC2, RPL27A, PDE4B, DENND4A, STAT4, GMFG, TAGLN2, RPL37A, SIT1, IL2RG, RACK1, ARPC3, WAS, PSMG4, GIMAP5, EIF4A1, TAGAP, GPR183, ZBTB16, TRPM2, INPP5D, EIF1, RPS28, IFI27L1, ATP5MG, NDEL1, BCL2A1, EIF3G, BTF3, LRRFIP1, ARHGDIB, TRAF3IP3

Column: 10020_2025_1266_MOESM9_ESM.xlsx-cluster13-gene
Genes (76): SERPINB1, LRRFIP1, GPX1, CYRIB, IL2RG, MBNL1, PABPC1, PTPRC, LY86, BAG2, TAGAP, LYN, RAB32, ANXA1, ACSL4, CD37, PTPN6, BIRC3, FCER1G, LIMD2, TGFB1, UCP2, ARPC1B, ARPC2, HCLS1, FERMT3, OAZ1, TNFAIP8, ARPC5, GMFG, DOCK2, CREM, RGS10, LAPTM5, PSMB8, ARHGDIB, PSAP, PTPN18, REL, CALM1, CD83, APBB1IP, PARVG, PTBP3, CD53, PSMB10, CD79A, LAT2, TPM3, PIK3AP1, CD74, MCL1, EIF1, ODC1, PFN1, SERP1, DUSP2, CORO1A, PMAIP1, SSR4, TYROBP, B2M, SRGN, GPSM3, NAAA, MAN2B1, DENND4A, IRF8, NFKB1, INPP5D, CTSS, RAC2, FNBP1, PSMB9, GPM6A, LCP1

Column: 10020_2025_1266_MOESM9_ESM.xlsx-cluster13-genes_no_LOC
Genes (81): ARPC5, GPSM3, HCLS1, CTSS, ARPC2, HLA-DMB, MAN2B1, APBB1IP, UCP2, PTPRC, INPP5D, EIF1, PIK3AP1, DOCK2, LAT2, IL2RG, RAB32, CREM, GPM6A, NFKB1, MCL1, CD53, PSMB8, CYRIB, BAG2, SERPINB1, CD74, ARPC1B, SRGN, OAZ1, PTBP3, CD79A, CD37, FCER1G, B2M, IRF8, CALM1, FNBP1, PFN1, LAPTM5, NAAA, RAC2, PTPN18, PSMB10, ANXA1, TAGAP, SSR4, LCP1, PTPN6, LY86, DUSP2, REL, CD83, TPM3, SKIC8, TGFB1, LIMD2, DENND4A, CORO1A, CYBA, LYN, ARHGDIB, TYROBP, PABPC1, HLA-DMA, FERMT3, GPX1, PYCARD, SERP1, TNFAIP8, ODC1, BIRC3, GMFG, LRRFIP1, ACSL4, MBNL1, PSMB9, PARVG, PMAIP1, PSAP, RGS10

Column: 10020_2025_1266_MOESM10_ESM.xlsx-cluster0-gene
Genes (24): VMO1, SCGB1A1, SFTPA1, GSTT2B, SFTPD, GSTA1, TST, TFF3, CTSH, SFTA2, CLDN10, DSTN, PRDX6, MME, CDC42EP5, SERP1, ALDH2, AGER, WFDC2, SFTPB, KRT8, BMP3, NPC2, PRDX5

Column: 10020_2025_1266_MOESM10_ESM.xlsx-cluster0-genes_no_LOC
Genes (26): CDC42EP5, SFTPD, VMO1, ALDH2, CLDN10, AGER, WFDC2, BMP3, NPC2, GSTA1, SFTPA1, PRDX6, MME, KRT8, CTSH, PRDX5, DSTN, SCGB2A2, SERP1, TST, CXCL17, GSTT2B, TFF3, SFTA2, SCGB1A1, SFTPB

Column: 10020_2025_1266_MOESM10_ESM.xlsx-cluster1-gene
Genes (37): COL17A1, PLTP, SLC1A5, ISYNA1, S100A2, NACA, S100A13, EEF1A1, SULT1E1, COL18A1, ZC3H10, KRT17, UGT2A1, LMO4, KRT5, NRG1, TP63, FXYD3, PDLIM1, KRT15, EEF1D, BTG1, UQCRH, TSHZ2, EIF1, WNT6, CST3, KTN1, ETS2, IER3, CH25H, NQO2, GPC3, FHL2, RACK1, TPT1, GSTP1

Column: 10020_2025_1266_MOESM10_ESM.xlsx-cluster1-genes_no_LOC
Genes (45): NQO2, CLU, GNAS, FXYD3, RPL27A, S100A2, TSHZ2, ETS2, COL17A1, EIF1, CST3, ZC3H10, DST, KRT5, GSTP1, PLTP, EEF1A1, KTN1, EEF1D, UGT2A1, ISYNA1, TP63, RACK1, ANXA8, RPL14, SLC1A5, RPS28, BCAM, BTG1, NACA, WNT6, GPC3, TPT1, SULT1E1, LMO4, KRT17, PDLIM1, UQCRH, FHL2, KRT15, COL18A1, CH25H, S100A13, IER3, NRG1

Column: 10020_2025_1266_MOESM10_ESM.xlsx-cluster2-gene
Genes (27): TUBB, HMGB2, HMGN2, DTYMK, TOP2A, DUT, ATAD2, PCLAF, KNL1, SMC4, CALM3, H2AZ1, UHRF1, PCNA, FABP5, SPC24, SMC1A, SMC2, STMN1, ANLN, DEK, CBX5, LMNB1, NCAPG, MCM4, NUSAP1, SIVA1

Column: 10020_2025_1266_MOESM10_ESM.xlsx-cluster2-genes_no_LOC
Genes (30): HMGB1, SMC1A, TOP2A, SMC2, NUSAP1, ATAD2, PCLAF, TUBB, CBX5, TUBA1B, H2AZ1, UHRF1, HMGB2, LMNB1, MCM4, CKS2, HMGN2, STMN1, DTYMK, CALM3, DEK, DUT, SMC4, SPC24, SIVA1, KNL1, FABP5, PCNA, NCAPG, ANLN

Column: 10020_2025_1266_MOESM10_ESM.xlsx-cluster3-gene
Genes (35): ACSS3, ELF5, QSOX1, NUPR1, TMEM87A, NCOA7, BTG2, ARFGEF3, LIMA1, TNS4, ATP1B1, CLDN22, SLC44A4, AGR2, ACSM1, TSPAN3, SLC25A4, PROM1, BPIFB1, ACSL1, RTN3, SERPINE2, TSPAN1, MGP, FCGBP, XBP1, SCGB3A2, LTF, EMB, ELAPOR1, SEC11C, GCNT1, PIGR, TFF3, EHF

Column: 10020_2025_1266_MOESM10_ESM.xlsx-cluster3-genes_no_LOC
Genes (39): ACSM1, TSPAN3, LTF, NCOA7, QSOX1, XBP1, TNS4, FCGBP, TSPAN1, DMBT1, CLDN22, ACSS3, GCNT1, ELF5, PIGR, MGP, EHF, RTN3, MUC16, SLC25A4, ATP1B1, SCGB2A2, EMB, TFF3, SELENOM, ELAPOR1, NUPR1, ARFGEF3, SLC44A4, BPIFB1, SERPINE2, PROM1, SEC11C, SCGB3A2, LIMA1, TMEM87A, AGR2, BTG2, ACSL1

Column: 10020_2025_1266_MOESM10_ESM.xlsx-cluster4-gene
Genes (220): ARHGDIA, MKI67, SIPA1, IKZF1, VASP, DUT, GRK2, CALM3, RRM2, ARPC5, RCSD1, BCL2L15, RASGEF1B, FLI1, RETN, PGK1, CENPF, KIF22, GYG1, PTPRC, MIS18BP1, H2AZ1, CENPW, HCLS1, ACTR3, HCK, GPSM3, HSP90AA1, LCP1, UBE2S, IL1RN, NCF2, CTSS, FCER1G, HMGB2, RGS19, GMFG, BASP1, LYN, LYST, SMAP2, UCP2, ICAM3, RHOG, WAS, S100A9, DOCK8, FXYD5, SEPTIN7, TOP2A, DLGAP5, TUBB, MYO1G, UHRF1, PNP, BIRC5, PFN1, PSMB8, MTPN, RHOH, ARHGAP30, TNFAIP8, TPM3, MILR1, ACTR2, WIPF1, PTPN18, USP1, LAT2, PLEK, PIK3AP1, PLBD1, BCL2A1, FERMT3, CD44, RAC2, DUSP2, FCN1, SPI1, NDC80, AIF1, ACOT7, CDC25B, KIFC1, CMTM7, ARPC2, ASRGL1, STK10, TLR4, SNX10, UBE2C, EVI2B, TAGAP, ELMO1, NUSAP1, OSTF1, PYGL, TPX2, KIF11, LDHB, MAPRE1, CLSPN, PTPN1, UPP1, SYK, SDS, ANP32E, PMAIP1, IDH2, NFAM1, HMMR, CYBB, TNNI2, MAD2L1, PARVG, ARPC3, HMGN2, PSMB9, LDHA, CYRIB, PLP2, FGR, SUSD3, PTPN6, MS4A8, RACGAP1, CORO1A, IL1A, COTL1, MSN, GPR84, RAB8B, CCNB2, CENPP, SRI, TYMS, BIN2, HK3, PTPRE, RAP1B, STMN1, CDKN2D, CD53, SEPTIN6, FYB1, PSTPIP1, GNB1, JPT1, CENPE, TNFRSF1B, CCNA2, LCP2, BUB1, SIRPA, DOCK10, ZYX, SAMSN1, MND1, SPC24, GAPDH, GNA15, MYO1F, CKAP2, LST1, S100A8, PCLAF, LMNB1, CAPZA1, LAPTM5, UBE2T, SLC2A6, CTSZ, SLC43A3, EMP3, PSAP, IL2RG, APBB1IP, RAP1A, ARHGDIB, CAP1, SMC4, MOB1A, RIPOR2, SRGN, NUF2, PPP1R18, EFHD2, VRK1, ARPC1B, DOCK2, TYROBP, MCEMP1, CFP, OAZ1, TARS1, TLN1, CD37, ALOX5AP, TLR2, DENND4A, PDXK, SLA, LIMD2, B2M, BAZ1A, LGALS1, LBR, IL6R, ARPC4, SMC2, CEP55, GNAI2, CHI3L1, KCTD12, GNB2, KNL1, SELPLG, SERPINB1, PIK3CD, NCAPG

Column: 10020_2025_1266_MOESM10_ESM.xlsx-cluster4-genes_no_LOC
Genes (238): PLEK, DENND4A, CENPP, PLBD1, DLGAP5, ICAM3, ARHGAP30, LBR, GNB1, PSAP, ARPC3, PFN1, DUT, STMN1, SLC43A3, RCSD1, UCP2, CYRIB, HCLS1, CCNA2, SAMSN1, MTPN, RAC2, OSTF1, CMTM7, BASP1, SERPINB1, FLI1, FCN1, VRK1, B2M, MYO1G, HCK, GPSM3, CAP1, SRGN, LDHB, ACOT7, GRK2, JPT1, UPP1, KIF22, ACTR3, SRI, S100A12, CENPW, UBE2C, GAPDH, RIPOR2, BIRC5, PTPRE, SDS, LYN, TNFRSF1B, CKAP2, LGALS1, SLC2A6, MS4A8, FGR, PTPN1, PLEKHO2, CYBA, SNX10, KIF11, PMAIP1, UBE2T, TYROBP, OAZ1, SIPA1, CYBB, IL2RG, APBB1IP, LDHA, ARHGDIA, PPP1R18, AIF1, COTL1, LAPTM5, MYO1F, PYGL, RETN, CHI3L1, RGS19, EVI2B, FERMT3, VASP, S100A9, GNB2, ARPC5, TYMS, DUSP2, NUSAP1, SEPTIN7, CFP, PTPRC, LST1, NFAM1, PIK3AP1, TLR4, IL1RN, SMC4, CD44, ANP32E, RHOH, RIDA, CTSS, BAZ1A, PTPN18, GNA15, SMC2, MAPRE1, LCP1, PCLAF, LYST, IL1A, PSTPIP1, PGK1, PIK3CD, CDKN2D, DPYSL2, ARHGDIB, S100A8, HMGB1, NCF2, SEPTIN6, PSMB8, PNP, BUB1, MOB1A, MIS18BP1, SELPLG, IDH2, HSP90AA1, PARVG, HMGB2, STK10, NDC80, TPM3, CCNB2, TUBA1B, EFHD2, GYG1, CCR1, DOCK2, GPR84, CTSZ, CEP55, SUSD3, CAPZA1, GMFG, ZYX, TACC3, TPX2, KIFC1, IKZF1, SYK, RACGAP1, TLN1, CD37, PSMB9, UHRF1, HK3, TARS1, WAS, NUF2, BCL2A1, TLR2, MAD2L1, SIRPA, H2AZ1, IL6R, DOCK10, H2AZ2, CENPF, TNFAIP8, HMGN2, CSF2RA, SMAP2, PTPN6, PLP2, ACTR2, RASGEF1B, CORO1A, DOCK8, KNL1, CCL15, ARPC4, TNNI2, ALOX5AP, MKI67, CALM3, CD53, MILR1, H1-3, SLA, HMMR, EMP3, HLA-DMB, LMNB1, TAGAP, MCEMP1, CENPE, TOP2A, RRM2, LCP2, BIN2, RAP1B, USP1, ARPC2, LIMD2, MSN, FYB1, BCL2L15, CKS2, TUBB, LAT2, FXYD5, PDXK, ASRGL1, ARPC1B, RAP1A, RAB8B, FCER1G, SPC24, RHOG, WIPF1, GNAI2, NCAPG, CLSPN, SPI1, PARP6, H1-4, UBE2S, MND1, CDC25B, GNG2, ELMO1, KCTD12

Column: 10020_2025_1266_MOESM10_ESM.xlsx-cluster5-gene
Genes (120): ITGA4, LYVE1, CALM1, EMP1, GNG11, GNAI2, EMCN, NPDC1, SH3GLB1, CEMIP2, RGCC, S1PR1, RABAC1, RARRES2, IL6ST, CALCRL, EPB41L2, DLC1, LIFR, AHNAK, SRGN, GPIHBP1, CRYBG3, CD34, SPTBN1, ROBO4, ITGA1, KDR, EPAS1, CXCL16, ADGRL2, LMO2, TM4SF18, ID1, ERG, RASAL2, PRKCH, KLF2, GYPC, IGF2, TNFSF10, HPGD, AFF3, TEK, EMP2, PTPRG, DOCK9, PTPRB, MVB12A, MYZAP, LAPTM5, CDKN1A, WFDC1, TIMP1, THBD, REEP3, SLCO2A1, SLC3A2, PECAM1, VIM, ESM1, IFITM3, HTRA1, TMEM47, CLEC3B, ETS1, RASIP1, ENG, RDX, SPARC, RAMP2, CAV1, TCF4, HECW2, CAV2, PALMD, ADGRL4, MSN, CALCOCO2, TM4SF1, LIMS2, APCDD1, CDH5, SPARCL1, BMPR2, CNN3, ADGRF5, RBP1, TACC1, TBX3, ITGB1, CAVIN3, CLEC1A, CYYR1, TMEM123, TMEM100, ELF2, ARHGAP29, LAYN, CLEC14A, CD47, TXNIP, MMRN2, PEA15, DCAF7, COL4A1, CCDC85B, ELK3, TMSB4X, ID3, EGFL7, ECSCR, PCDH17, B2M, AKAP12, DTNBP1, PRSS23, PHACTR2, APP, DPP4

Column: 10020_2025_1266_MOESM10_ESM.xlsx-cluster5-genes_no_LOC
Genes (128): KLF2, TM4SF1, NPDC1, TM4SF18, RBP1, CEMIP2, SLCO2A1, PALM2AKAP2, GPIHBP1, HECW2, TNFSF10, RABAC1, RAMP2, ENG, DCAF7, ADGRL4, ECSCR, IFITM1, AKAP12, YBX3, CAVIN3, LIFR, TBX3, CALCRL, TCF4, DOCK9, CD34, CYYR1, MVB12A, PTPRG, ITGB1, TACC1, CLEC14A, ITGA1, TEK, RASIP1, BMPR2, LIMS2, RASAL2, EMP1, SLC3A2, CAV1, HPGD, IFITM3, GBP2, AHNAK, TMEM100, LAYN, DPYSL2, S1PR1, DTNBP1, ADGRL2, ID3, RDX, RARRES2, CNN3, THBD, RGCC, CCDC85B, LMO2, AFF3, COL4A1, CDH5, GNG11, ADGRF5, CALCOCO2, ARHGAP29, EPB41L2, SRGN, ITGA4, ETS1, LYVE1, PEA15, TMSB4X, TXNIP, REEP3, CXCL16, EMP2, CD47, APP, PRKCH, CRYBG3, ELK3, PALMD, KDR, EGFL7, APOA1, APCDD1, PHACTR2, GNAI2, VIM, PECAM1, PCDH17, LAPTM5, CLEC1A, ID1, MSN, ERG, CDKN1A, DLC1, PRSS23, COL4A2, B2M, IGF2, TMEM47, SPARC, CLEC3B, IL6ST, CALM1, SPTBN1, GYPC, ROBO4, WFDC1, CAV2, TMEM123, EMCN, SH3GLB1, CD36, HTRA1, PTPRB, DPP4, MYZAP, MMRN2, TIMP1, EPAS1, ESM1, SPARCL1, ELF2

Column: 10020_2025_1266_MOESM10_ESM.xlsx-cluster6-gene
Genes (93): COL1A1, F2R, LAPTM4A, MACF1, PCOLCE, ELN, MYLK, TGFB1I1, EVA1B, OGN, ACTA2, RUNX1T1, COL1A2, SDC2, BGN, MXRA7, CD34, IGFBP7, LGALS1, SPARCL1, APOE, SEPTIN7, GNG11, TMEM47, SPARC, SYNE1, PLAC9, NES, TIMP2, TCF4, ADAMTS1, PMEPA1, RARRES2, SKIL, COL3A1, CALD1, LOXL1, TBX4, REXO2, DCN, SH3PXD2A, CD44, TIMP1, ARHGAP10, FN1, RHOC, SEPTIN11, COL4A1, TFPI2, MAP1B, HTRA1, CA3, TBX3, TPM2, MGP, LAMC1, RBP1, AKAP12, CFL2, COL12A1, COL6A1, PMP22, IGF2, EDNRA, LHFPL6, ZEB2, SLIT3, PPP1R14A, EMP3, NEXN, CALU, THBS1, TUBB6, FILIP1, WFDC1, FIBIN, FGFR1, ITGB1, COL6A2, FILIP1L, MYH10, APP, COL5A2, PPIC, VIM, PTN, CNN3, FHL1, PKIG, TAGLN, FSTL1, LAMA4, COL6A3

Column: 10020_2025_1266_MOESM10_ESM.xlsx-cluster6-genes_no_LOC
Genes (98): RUNX1T1, ADAMTS1, TPM2, HTRA1, SPARC, CFL2, FILIP1, F2R, MYLK, FHL1, TFPI2, COL6A3, CALU, EMP3, COL12A1, FSTL1, COL4A2, TCF4, SEPTIN7, LAMC1, TUBA1A, COL3A1, APP, MAP3K20, TMEM47, PMP22, TUBB6, TBX3, COL6A1, EVA1B, MACF1, PALM2AKAP2, TIMP1, ZEB2, COL6A2, RBP1, COL1A2, PKIG, PCOLCE, CD34, MGP, NEXN, FN1, CALD1, COL5A2, WFDC1, PPP1R14A, CNN3, FILIP1L, DCN, EDNRA, ARHGAP10, ITGB1, GNG11, MYH10, VIM, IGFBP7, TAGLN, REXO2, THBS1, LOXL1, SKIL, LGALS1, PMEPA1, MXRA7, CA3, ACTA2, SH3PXD2A, SDC2, NES, TGFB1I1, PPIC, LAPTM4A, COL1A1, MAP1B, BGN, RARRES2, CD44, PTN, AKAP12, FGFR1, DPYSL2, TBX4, PLAC9, SYNE1, SPARCL1, COL4A1, SLIT3, LAMA4, RHOC, OGN, LHFPL6, APOE, FIBIN, SEPTIN11, IGF2, ELN, TIMP2

Column: 10020_2025_1266_MOESM10_ESM.xlsx-cluster7-gene
Genes (70): TRIM10, BLVRB, PIP4K2A, GADD45A, SLC25A37, TENT5C, EPB42, TFRC, HECTD4, TFDP2, CCP110, KLF1, RHAG, IFRD2, EPB41, R3HDM4, DUSP26, AHSP, XPO7, HMBS, TRIM58, SLC22A1, CPEB4, ARG1, SLC25A39, UCP2, HBQ1, SOX6, GABARAPL2, UROD, GDE1, ALAS2, ARL4A, TCP11L2, MARCHF3, TRIM59, RAD23A, ID1, SLC4A1, RNF10, BPGM, PRDX2, HEMGN, CCDC117, CMAS, MARCHF8, NT5C3A, UBE2C, ERLN, TBCEL, MARCHF2, CHAC2, SEC62, TMCC2, STOM, MXI1, HBM, PRXL2A, ABHD18, GPX1, NFE2, FBXO9, NATD1, SLFN14, DENND4A, TRAK2, NCOA4, CCRL2, FAM177A1, DMTN

Column: 10020_2025_1266_MOESM10_ESM.xlsx-cluster7-genes_no_LOC
Genes (77): ARG1, RHAG, TRIM59, NFE2, PRXL2A, ALAS2, UROD, HBB, GADD45A, TFDP2, MARCHF8, CHAC2, CCRL2, BPGM, HBA1, MARCHF3, TRIM58, IFRD2, AHSP, TENT5C, TRIM10, NT5C3A, UBE2C, ID1, TCP11L2, TRAK2, ERLN, DUSP26, R3HDM4, RAD23A, MARCHF2, HEMGN, FAM177A1, FBXO9, NCOA4, SOX6, CA2, BNIP3L, ARL4A, SLC25A39, GABARAPL2, HECTD4, SLFN14, ATP5IF1, DMTN, GPX1, SLC4A1, KLF1, CCDC117, HMBS, TMCC2, APOL3, CPEB4, CCP110, DENND4A, ABHD18, IFIT1, CMAS, EPB41, SEC62, NATD1, XPO7, PIP4K2A, BLVRB, HBQ1, MXI1, SLC22A1, RNF10, HBM, PRDX2, UCP2, SLC25A37, TFRC, TBCEL, EPB42, GDE1, STOM
